Source: Rummagene, which extracts columns of genes from supplementary tables. Genes are given as human symbols even where the study used another organism, and not in the table's order.

Genes (10): PPIA RPLP0 GUSB YWHAZ B2M ACTB GAPDH UBC RPL13A TBP
Column: jcmm0017-0168.pdf-0-Symbol; jcmm0017-0168.pdf-4-ADMSC_ALL_DIFF; jcmm0017-0168.pdf-4-Unnamed_0; jcmm0017-0168.pdf-4-Unnamed_3; jcmm0017-0168.pdf-7-ALL_ALL_DIFF

Paper: PMC3823147
